Paper: PMC11440488
Source: Rummagene, which extracts columns of genes from supplementary tables. Genes are given as human symbols even where the study used another organism, and not in the table's order.

Column: jf4c04583.nxml-Table_1-gene
Genes (9): TAS2R10 TAS2R14 TAS2R31 TAS2R39 TAS2R4 TAS2R40 TAS2R43 TAS2R46 TAS2R7
